Paper: PMC12583527
Gene lists read by software from the paper's tables and supplementary files (Rummagene). Names were converted to human gene symbols, whatever the organism studied; row order is not kept.

Column: 41598_2025_Article_22004.nxml-Table_2-Unnamed_4
Genes (24): ABHD11, ADAM19, AHCYL2, AKAP11, ANKRD36C, BIRC3, BNIP3, EPHA4, HIVEP2, KCNB2, LFNG, OPRPN, OR10Q1, OR5H15, OSBP2, OXR1, PADI3, SPOPL, SRSF4, ST6GAL1, TBC1D4, TCTN3, THSD7A, ZNF254
